Source: Rummagene, which extracts columns of genes from supplementary tables. Genes are given as human symbols even where the study used another organism, and not in the table's order.

Genes (11): BANK1, STAT4, IRF7, BLK, NLRP1, IRAK1, IRF5, IRF8, CD247, FOXP3, TBX21
Column: v1.xml-Table_1-Gene

Genes (16): IL2RA, PTPN22, IL21, IL6, GRB10, SOX5, TNFSF4, CD226, NOTCH4, IL13, IL10, TNIP1, IL23R, TNFAIP3, IL12RB2, IL1B
Column: v1.xml-Table_2-Gene

Genes (10): DNASE1L3, JAZF1, RHOB, PSORS1C1, KIAA0319L, PXK, CSK, MECP2, ATG5, FBN1
Column: v1.xml-Table_3-Gene

Paper: PMC4515564
